Gene lists read by software from the paper's tables and supplementary files (Rummagene). Names were converted to human gene symbols, whatever the organism studied; row order is not kept.

Genes (8): BMPR2, BNC1, CD274, CHRM1, CSF1, CTF1, EHF, FGF18
Column: ijms-26-09153.nxml-Table_A4-NCBI_Gene_Symbol

Genes (7): IL1A, IL1B, IL6, IL6R, KITLG, TNFSF9, VEGFA
Column: ijms-26-09153.nxml-Table_A4-Log2_Fold_Change_1

Genes (23): ADRA1D, ALOX12, BMPR2, BNC1, CD274, CHRM1, CTF1, DLEC1, ETS1, FABP6, IGFBP7, IL1A, IL1B, IL31RA, IL6, IL6R, LMO1, PTK2B, SPOCK1, SSTR5, TNFSF9, VEGFA, VEGFD
Column: ijms-26-09153.nxml-Table_A5-NCBI_GeneSymbol

Genes (9): COL1A1, COL5A1, COL6A3, CXCL8, IGFBP3, IL6, INHBA, LAMC2, LRRC15
Column: ijms-26-09153.nxml-Table_A6-NCBI_Gene_Symbol

Genes (8): MYL9, PMEPA1, SERPINE1, SNAI2, TAGLN, TGFBR3, TIMP3, VEGFA
Column: ijms-26-09153.nxml-Table_A6-Log2_Fold_Change_1

Genes (36): ABI3BP, CCN2, CDH6, COL1A1, COL4A1, COL5A1, CTHRC1, CXCL8, ENO2, FBLN2, FSTL1, GADD45B, IGFBP3, IL32, IL6, INHBA, ITGA2, LAMC2, LOX, LOXL1, LOXL2, LRRC15, MATN3, MYL9, PMEPA1, SCG2, SERPINE1, SNAI2, SPOCK1, TAGLN, TGFBI, TGFBR3, TIMP3, TPM1, VEGFA, WNT5A
Column: ijms-26-09153.nxml-Table_A7-NCBI_GeneSymbol

Genes (28): BTG2, BUB1, CD70, CDC25C, CDKN1A, CDKN2C, DLEC1, EBI3, ICOSLG, IL1A, KIF2C, KITLG, MDM2, MKI67, MXD1, PDGFA, PGF, PLK1, POU3F2, PPM1D, RACGAP1, SERTAD1, SESN1, SSTR5, SYK, TNFSF9, TPX2, TTK
Column: ijms-26-09153.nxml-Table_A8-NCBI_GeneSymbol

Genes (91): ABI3BP, ACTA2, ADRA1D, ALDOC, ALOX12, BMPR2, BNC1, BPGM, BTG2, BUB1, CCN2, CD274, CD70, CDC25C, CDH6, CDKN1A, CDKN2C, CHRM1, COL1A1, COL4A1, COL5A1, COL6A3, CSF1, CTF1, CTHRC1, CXCL2, CXCL8, DLEC1, EBI3, EHF, ENO2, ETS1, FABP6, FAS, FBLN2, FGF18, FSTL1, HK2, ICOSLG, IGFBP3, IGFBP7, IL1A, IL1B, IL31RA, IL32, IL6, IL6R, INHBA, ITGA2, KIF2C, KITLG, LAMC2, LDHA, LMO1, LOX, LOXL1, LOXL2, LRRC15, MATN3, MDM2, MKI67, MXD1, MYL9, PDGFA, PDGFRB, PGF, PGK1, PLK1, PMEPA1, POU3F2, PPM1D, PTK2B, RACGAP1, SCG2, SERPINE1, SERTAD1, SESN1, SNAI2, SPOCK1, SSTR5, SYK, TAGLN, TGFBI, TGFBR3, TIMP3, TNFSF9, TPM1, TPX2, TTK, VEGFA, WNT5A
Column: ijms-26-09153.nxml-Table_A10-NCBI_Gene_Symbol

Paper: PMC12470565
